Paper: PMC9972100
Gene lists read by software from the paper's tables and supplementary files (Rummagene). Names were converted to human gene symbols, whatever the organism studied; row order is not kept.

Column: CAM4-12-5035.nxml--Gene
Caption: dataset showed that the DNA alteration percentages of the ORC complex were 1.9% (ORC1), 1.**7**  The methylation of ORCs in LUADORC1ORC2ORC3ORC4ORC5ORC6
Genes (6): ORC3, ORC4, ORC5, ORC2, ORC1, ORC6
